Paper: PMC6728297
Source: Rummagene, which extracts columns of genes from supplementary tables. Genes are given as human symbols even where the study used another organism, and not in the table's order.

Column: 12035_2019_1538_MOESM4_ESM.xlsx-Arkusz1-Unnamed_0; 12035_2019_1538_MOESM4_ESM.xlsx-Arkusz1-Unnamed_9; 12035_2019_1538_MOESM4_ESM.xlsx-Arkusz1-Unnamed_18
Caption: Table 3 and Supplementary data_**4**  Reference gene expression stability values in hiPSC-derived neural stem cells and neural progenitors in the form of a heat map. Columns in the heat map represent tested genes, and the rows represent cell line. Colour intensity values correspond to expression stability value for each method. (XLSX 14 kb)
Genes (15): ACTB, CAPN10, CCNG1, EEF1A1, EID2, GAPDH, HPRT1, MYC, NAT1, PHB1, RABEP2, TBP, TUBB3, UBC, ZNF324B

Column: 12035_2019_1538_MOESM3_ESM.xlsx-Arkusz1-Unnamed_0
Caption: Comparison of the positions of individual genes in the ranking (Table 2, Supplementary data_**3**)  Reference gene ranking order in hiPSC-derived neural stem cells and neural progenitors in the form of a heat map. Columns in the heat map represent tested genes, and the rows represent methods for gene validation. Colour intensity values correspond to order in the ranking. (XLSX 12 kb)
Genes (16): ACTB, CAPN10, CCNG1, EEF1A1, EID2, GAPDH, HPRT1, MYC, NAT1, PHB1, RABEP2, RPLP0, TBP, TUBB3, UBC, ZNF324B
